Paper: PMC11398795
Gene lists read by software from the paper's tables and supplementary files (Rummagene). Names were converted to human gene symbols, whatever the organism studied; row order is not kept.

Column: medi-103-e38961.nxml-Table_1-Gene_name
Genes (5): NEK11 NEK2 NEK3 NEK5 NEK6

Column: medi-103-e38961.nxml-Table_2-Description
Genes (11): NEK1 NEK10 NEK11 NEK2 NEK3 NEK4 NEK5 NEK6 NEK7 NEK8 NEK9

Column: medi-103-e38961.nxml-Table_3-Description
Genes (21): CD3D CD3E CD68 CD79A CD86 CD8B CSF1R GZMA HLA-DPA1 HLA-DPB1 HLA-DQB1 HLA-DRA IL10 ITGAM ITGAX MS4A1 NRP1 PTGS2 SIGLEC5 STIM1 VSIG4
